Paper: PMC10625331
Gene lists read by software from the paper's tables and supplementary files (Rummagene). Names were converted to human gene symbols, whatever the organism studied; row order is not kept.

Column: jir-16-4913.nxml--Disease
Caption: upregulated in GSE157103; ALB, encoding the most abundant protein in human blood, was downregulated (**Table 2**)  Hub GenesCCL2CXCL10ALBEGFMKI67
Genes (5): ALB CCL2 CXCL10 EGF MKI67
